Source: Rummagene, which extracts columns of genes from supplementary tables. Genes are given as human symbols even where the study used another organism, and not in the table's order.

Genes (9): ARHGAP28, CPN1, CTSL, DSG4, MYOF, PSMB3, SERPINB1, SIGLEC12, SLC24A3
Column: rdis-1-e27445.nxml--Gene
Caption: regions. Several of the top ranked SNPs detected by both methods are presented in **Table 3**  Table 3. SCLS associated SNPs detected by both exome sequencing and SNP arraySERPINB1PSMB3SLC24A3CPN1MYOFSIGLEC12DSG4CTSL1ARHGAP28

Paper: PMC4009617
